Paper: PMC6777998 (part 1 of 4)
Source: Rummagene, which extracts columns of genes from supplementary tables. Genes are given as human symbols even where the study used another organism, and not in the table's order.

Column: PCMR-32-792-s005.xlsx-501_12h-Symbol
Caption: 1a and a list of regulated genes for each cell line presented in Table **S1**  Click here for additional data file
Genes (1557): ZSCAN30 OPRL1 ICA1 INHBE KLK2 ZNF77 ATP9B NTNG2 KDM4C PKM DKK1 KRTAP7-1 MATN1 PRELID2 TUSC1 BEAN1 GPR146 FLT3LG CCDC137 FAM216A CDC20 YPEL1 NDOR1 YPEL3 DGLUCY CALCR TFB1M RAB26 PLCE1 SCD LPAR2 PIK3C3 FBXO15 ST3GAL1 PSME3 LDB3 SHFL AIRIM CCNQ IGSF10 FDXACB1 ESCO1 SERTAD1 NRN1 RORB UCN2 BOP1 IL10 PFKFB4 ZFHX2 DTNA CFAP65 SCML4 PDK3 AMT ZNF404 UPK1A RFX2 ISG20 SRSF6 PDZD7 RPS6KL1 SLAMF9 RNF24 FLT4 CILP2 ZNF14 SLC25A36 POU6F1 TIAM2 JUND NDRG4 SLC5A6 PRSS53 SYT1 IFRD2 MATN3 PRELP YPEL2 C14orf132 SEMA7A PGAM5 MYCL SAT1 APLF TMCO6 HOXB9 CPED1 NCAM2 SMG9 PPFIA3 FAM111B PEX11B DNASE2 HSD11B1L EEF2KMT SETMAR NRIP3 GCNT1 SLC43A2 CFD SPACA9 PAQR8 XYLT1 PTCH1 MGST3 MYT1 CCND1 CYCS TC2N STON2 CDKN2D CDH19 CRTAC1 ADAMTS13 MYO1D TMEM8B BBOF1 KREMEN2 ACSS2 NT5C3A DYNLT4 GDPD1 S100A4 HSPA8 FOSL2 FYN TAF9B GMNN EGR1 TTC21A FIGN KLHL21 TEX9 NUDT18 ANKZF1 CCL2 BMAL1 CPA4 DHX40 NECTIN3 SEL1L3 ABCA2 MEIS3 NR4A1 CUBN BTBD8 MAFF CEACAM1 SERINC2 COMT ABHD5 MED30 TTC8 KCNJ14 ELAPOR2 ZBTB25 KLHL30 IQUB OSGIN1 ALDH1L1 NOP56 AGAP2 SLIT1 CCDC28A SNX25 IL24 CTH RCOR2 SLC2A12 TMEM138 SERPINE1 TSEN2 CLDN14 NOX5 ZSWIM4 ZNF688 PODN FAM217B CPAMD8 SKA3 TRIM67 MT1X N4BP3 SLC44A2 SLC7A2 NYAP1 AGTPBP1 SNCB POU3F3 ZNF624 SFXN5 DDIT4 WT1 F11R C19orf73 KITLG PARVB PHF21A LRRC39 ID1 NPTX1 BAG2 GYS1 ST6GALNAC2 SCAPER OBSL1 EFEMP2 AADAT ROBO2 FZD6 ST6GAL1 LYPD1 PCDH9 BAK1 TCEA2 PLXNA3 BMF CLYBL PEX11A TXLNB KEAP1 DSCC1 VGLL3 POP7 MFGE8 USP43 ZBTB9 CHML RCC1 CABP7 NMRK2 DENND3 RNF122 PDPR SLC6A6 HNRNPAB PCSK9 THAP7 XRN1 PPP1R3E AARD NR1D1 HILPDA MYO7A L3MBTL2 SLX4 RPS6KA2 RGS2 PPARGC1B NQO1 ELF1 MSMO1 NATD1 CHAC2 RGS16 RAB17 RFX3 GRIN2D SLC16A4 PBXIP1 IFT81 PTPRR BFSP1 CDC25A MMP24OS PLEKHA2 DNAJC9 RASD2 ABCA4 TIPIN WBP2 FBXO3 TMEM140 ANO7 MAMLD1 TXNIP IFT80 NEK7 HES1 RIOX1 DBP NRCAM SNPH MRPS12 CCNG2 C1orf198 AIF1L OGG1 PNLIPRP3 TACC2 SSBP2 NUPR1 TMEM107 HAUS7 RIMS3 C1QL4 SLC19A2 RCN3 AMIGO3 USP51 RGS10 PPRC1 SLC2A3 CEP83 DYNLT3 ASIP MAP3K9 GPC3 NCS1 AMOTL2 HSPA12A KIF25 HIBADH TMCC3 C17orf100 EGR2 ASS1 NACC2 GPR153 CREB3L4 CALCOCO1 AMPD3 PRKCA HKDC1 TSGA10 LRRIQ3 PWP2 TRIM63 DHX29 SMIM14 PPP1R15A DDX25 TMEM50B RWDD2A RABL3 RIMKLA PPARGC1A MINDY2 PHF21B DOHH PLAAT1 APC2 WDR77 FAM167A TET1 UTP15 AAMDC NHSL3 MPZL3 LENG1 NR2F1 TTC9 LILRB3 KLC4 IGFN1 CCN2 PNMA6A PITHD1 TSEN54 DUSP10 TRMT61A PLOD2 HTR2C GLUL HSD17B6 APOD NOTUM AIMP2 P4HA2 AQP4 SLC12A7 PIF1 TBX2 ADAMTSL5 SREBF1 EFNB3 XRCC3 DHRS2 IQSEC2 FREM2 TPBGL CYLD SLC2A1 VCP TEX14 RRM2 KLF5 PALM TBC1D2 RND1 PTCRA CBFA2T3 DGCR8 RAB7B AOC2 CDK19 C16orf46 TULP3 BAZ1A BCL6 FKBP9 MGAT1 GAR1 TNIP1 KCNJ4 KRABD3 RELB PDE8B B3GALT4 DOLPP1 NOTCH3 ARSA AKAP19 NPAS2 KCTD11 PDK4 RAB3A BOC SPTA1 DACT1 DEFB126 MAP2K1 MNX1 ZC4H2 SESN2 FAM174A ZNF431 IL21R AUNIP RAB5B GLRX CCDC66 KIF1A C1orf226 TIMCC PPIL1 NLGN4X CD33 NDST3 GDF15 UBIAD1 KDM6B BBC3 MAPT ATAD3B UBE2L6 DACT3 TBX19 NOL6 S100A1 LRRK2 ELMO3 ATP2A3 MYO1F HAGH DIPK1B TM7SF2 CA9 SUMF2 GALNT3 GPT2 YPEL4 LRRC59 DNAJA4 WDR5 SLC35E2B SYNPO2 ODAD4 GOLGA8A TSPY3 ARMC6 UBTF SLC16A9 SAP30 UBA7 MN1 VLDLR SMIM1 PDE7B HIVEP2 SUV39H1 BTG1 TSTD3P DIPK2A SLC52A2 NCCRP1 MORC1 SNTA1 PWWP3B TMEM121B ACTN2 ME1 OCEL1 FCGRT PLK2 VIM MYEOV UBALD2 ARHGAP4 ARAP2 PAIP2B ALDOA NEURL1 VWA5A ZNF784 RRP36 BMP4 TMEM232 CD109 ZBTB2 HPCAL4 HBA1 GLCE ZMYM2 ZNF160 SEC61G KDM7A STRIP2 IFITM10 CCDC24 CACNA1H ANKRD52 SLC8A2 PCNA DDX41 MAF TFPI SP140 B3GALT1 TUBA3C L3HYPDH DNHD1 RGS1 PFKP RTN2 FBXO46 RDH8 DYNLT2B CCND3 ABCA5 ASNS NOP2 BBLN SPATS1 CDH10 CDH13 HLA-B BIRC7 QDPR YPEL5 ATF3 SRSF3 ATP7A IFT140 EPHA2 CTSF SLC27A4 SFXN3 EXO5 RNF19A BHLHE40 PTPRH SERGEF ADCY2 RRP7A CHAMP1 PTPRF AP4B1 IGFBP5 FZD4 MAML3 KIF26B SPRY1 ZBTB7B TRPT1 TP53INP2 THEMIS2 TMEM38A TMC8 ZNF467 HAS2 ELMOD3 LNPK RASGRP2 ZNF580 BTN3A3 HES7 PDGFRA APBB3 NCOA5 DGKI DHRS1 KYNU ITK NMNAT2 AZIN2 FBXL7 DNAL4 EPB41L1 ENO2 LIG4 HOGA1 C2orf81 CLDN20 ZBTB22 C20orf96 BRD9 PTPRM ABTB1 RRP1B RNASE1 TMEM151B TMEM141 CLK1 SMIM24 ZNF350 FDX2 C11orf68 SERPINB9 GAD1 C2orf72 ANAPC7 FHIP1A ZNF25 ZSWIM6 ASGR1 DHX37 FLAD1 RAPGEF3 ANKRD1 ICAM1 IGF1R HYAL2 CRB1 IKZF2 ZNF519 SEMA4B SLC25A23 DKC1 GMFG BATF MOCOS GPR3 SYN3 GNB3 HK2 UQCC3 ACTR3B PPM1J RTEL1 HLA-DMB CCDC86 FOS SHF FCHO2 DMKN LRP2BP METTL27 KLF10 GRWD1 PRRT4 PPFIA4 AFAP1 MYO5B NOL11 EID3 HCN2 AMN1 PPP1R13L MXD1 SLC25A15 SOSTDC1 PKIA ATP1B2 DIPK1C OR7A5 EEF1AKMT3 CCDC110 TMEM221 MYOZ2 ANKRD37 HBP1 MINDY1 SPATA7 FBXO32 CNFN ID3 C1orf116 MANEA LRRC23 CORO2A RAB11FIP5 TSPAN1 GADD45A STON1 WNT4 NOP58 UBR5 ZIC1 TRIM68 FAM117B POLE2 ALDH3B1 ACTG2 FAM228B ABCC1 PRSS16 IL11 PTGER4 AHNAK2 GPC5 LACTB DDX3X ISM2 ENG KIF3C TLE6 WDR54 ATXN1 TSSK3 CFAP61 BICDL2 TIFA ZC3H12A MUC19 ZNF367 TPD52 ZNF541 RMI2 SLC25A53 DCTPP1 SAC3D1 PIGA TIMM44 CCT6A GCLM LIMS2 DDHD2 DRC9 MUC1 CCDC136 XKR6 RIOK3 ARHGAP11A USP44 H2AC17 TSSC4 DDX56 RABEPK CFAP20DC DLX4 PDE4DIP TOMM5 DNASE1 EPS8L2 ZNF587B APOC1 FAM180B ZNF419 HBE1 HSP90AA1 IGSF9 HERC3 CTSS SPESP1 MIEF2 VEGFA COXFA4L2 DNLZ SLC27A1 SCAMP5 STC1 RIBC1 MIDEAS SPR RANBP1 SEMA6B ICAM3 MIS12 DDIT3 CDH1 ITGA3 USB1 AMOT PSAP PSMC3IP TMEM45A C12orf60 SPAG4 DDX39A ZNF501 CTU2 UPP1 ITGA6 SLC12A1 SIRT4 RXRG PLEKHM3 PPM1M FBXL20 DDR1 POLR3K STXBP1 PLCL1 GBE1 ITGA11 BRPF3 TANC1 TOMM40 CDHR3 RASSF2 IER3 ZNF548 CXCL8 PLCXD1 SIK1 MAP3K15 ICOS RBPJ NR2C2AP USP53 AKNA POLR1A BEND3 COL22A1 SRM TRPC1 IL23A NAMPT VPS37D CDR2 KCNMB4 CRB3 DPYSL4 NFKB2 MEPCE PTPRB COL9A1 ZNF292 EVI5L ALDH2 TMEM74B TMEM59 PLXNB3 NFATC2 CPEB4 TMEM53 C16orf86 MST1 NFASC ORAI3 MAGOHB EPHB3 CD68 ATG16L2 RRP12 SLC35D1 PHACTR1 EFNA1 SARAF FIG4 CCT6B ZNF684 KLHDC7B KLHL6 LMO2 ING5 APOBEC3D MSRB2 SLC25A19 KLF9 TCAF2 ERVFRD-1 VKORC1 HFE AUH HSPH1 KDM3A SACS NRAP RNMT UNC5CL ZCCHC4 DAAM1 AK6 MANBA FFAR2 SEMA5A MICB ZMYND12 TTC3 FSTL4 RPS19BP1 ANG SLC17A5 IGBP1 SERPINB6 MS4A15 SAMD4A MOSPD3 SLC2A8 SLC35G1 ESPN ZSWIM5 HMGCS1 SLC30A1 SHROOM3 SCNN1D CDKN1B TFEB ASIC1 KANK1 SLC25A42 TIGD5 NOX4 BNIP3L GSN CRYL1 FLNB INSIG1 TM2D2 ASPHD2 PTK2B IDNK BFSP2 H2BC5 SYNGR3 TLE2 ART3 ATP10B C1RL ANKRD34A CDKN1C TTLL12 OSCP1 PDK1 MON1A KRTAP19-1 PFKFB3 METTL1 GAS2L1 FANK1 RTN4R TIMM8A SATB1 PEX11G SPICE1 OLFML2B OBSCN ALDOC SEMA4D ZDHHC14 NFKBIZ KDM5B ADM SLC1A3 ZC3H6 LRRN4CL FXYD3 INHA FAM162A RXYLT1 MCAM GOLIM4 JUNB PAK3 MYO1E SRSF1 FNDC10 METTL8 RDH13 RRP9 TMEM163 FBXO2 PNMA2 RECK FGFRL1 KATNBL1 GLIS2 WDR4 MR1 PCK2 COL27A1 YEATS2 LMNTD2 PAQR6 BHLHE41 MICAL2 URB2 HOXA13 IGDCC4 FAM222A RNF150 NRXN2 PIGW EPOR SLC25A45 EGLN1 DNAJB5 TARBP2 FOXA3 PBLD CAD NKD1 ANKS1B CAPN15 PRDM16 FMN2 RAB6B MLXIPL RNASE4 LCP1 HSD17B14 BLACAT1 LRRC75A METAP1D LPCAT1 ACAP3 TCP1 PARP8 GAA NPC2 NEDD4L CA5B BAIAP3 MAFB HOXB8 HOXA4 FAM117A IFITM1 EIF3J SUSD1 GALNT12 JAK3 PLAGL2 ZFYVE1 PRDM7 TMOD1 FLRT2 PNRC1 SCARA5 CLK3 MRPL1 B4GALNT4 CCDC163 TMEM86A AEN CHORDC1 MSTO1 MMP11 TCP11L2 PINK1 PLEKHG5 ARHGEF25 UTP14A LAMC3 SCGB1D2 HGH1 DEPTOR TCP10L ZNF385C HLA-F STEAP1 ING4 LRRC3 SYT14 TESMIN AK9 FOXO6 FBXO42 MLLT3 MYH14 MPI NKX2-3 BCLAF1 CYSRT1 HMGCL PLCD1 CTSO MRTO4 CEBPB CENPM C16orf89 FHL2 RFX4 ITGAE PTGES CDAN1 LGALS3 CHST6 USP13 PAK1IP1 ACADSB SOCS3 LPCAT4 REPS2 ADISSP DNAJB2 LCE1A ARMH4 PRAG1 ADAMTS18 EPHB2 CDON TRIB2 CTLA4 GPR158 XRCC2 GNE MIGA2 GM2A LARP6 COQ8A SIGLEC15 ADAM12 CBLN3 NR5A2 KCTD13 SLC5A9 ABHD4 SLC15A4 SYP GINS1 TMEM37 KAT2A GLCCI1 LTV1 LCTL GSTZ1 KIAA1958 SLC30A3 FRS3 CHCHD6 CCNE2 GINS3 EEF1E1 ADPRM PRCD DSP POLR1G FARSB MRO ZBTB46 FARP2 ERFE KCNJ10 SEMA3G GEM EHD2 NEFM MBTD1 ARLN ARHGEF10L BCS1L MAPRE3 STARD4 GAB2 ARFGEF3 RALGDS ISLR2 SMAD6 RIOX2 GGACT PGAM1 DUSP8 CSRNP1 C22orf23 NT5DC1 LIN28B ICMT ID2 ACSL3 ZNF132 KIF21B TPI1 ADPRHL1 RIPK4 JAG2 CFAP43 KMT2D RASD1 KLF7 UCP3 WNT6 P2RX7 COL15A1 ANXA1 TMEM178B PCCA TEC MAP1A LUM ATP6V1E2 C8orf58 CREBRF ANKRA2 POLR3B FOXC1 LYAR CNOT12 MX1 ZNF470 FAM167B CHST11 FOXD1 LZTS3 PIANP XPNPEP1 CFAP96 DUSP9 CYGB BORCS6 B3GNT2 KBTBD3 MPP4 SLC38A8 ZNF30 GPR137B GRK3 PTGER2 HDAC5 TBC1D8B SLAMF7 FAM234B RPP40 CLSTN3 FCRLA TNS1 TMEM145 NRG3 TSPAN19 LGI4 CPT1C EFNA3 SAMTOR APLN PKHD1 INSIG2 TP53TG3D PRSS33 AATF SPATA20 BRICD5 RSPH3 PTS KCNN1 CRELD2 RAB15 GMIP CHRNA3 ALDH1A1 PPM1N RBM24 E2F1 DICER1 TP53INP1 LYRM9 PERM1 TUBB6 CYREN RUSC2 TRERF1 HLA-C INAFM2 TMEM63A JUP NHLRC4 CHST1 OTUD1 MTERF2 NIPSNAP1 HSD17B7 NCKIPSD CENPI CNDP1 SH3PXD2B CTPS1 PLD2 ATXN7L2 RIMS2 RAB20 SLC28A3 ANKDD1A NRARP GNG11 LSM10 ZNF395 BCDIN3D FAM13A ZDBF2 DRAM1 ACBD4 RAB39B VASN NDUFAF4 CTXND1 MEX3B TEDC2 RCBTB2 FRAT1 POLD4 CD274 MAP3K5 PFKL FLRT3 ARRDC3 SYT5 CRYBG2 L3MBTL3 ATAD3A FRK CTIF MPV17L2 ARHGEF17 TMEM176B KLHL24 SLC10A3 LEPROTL1 ADAMTS16 BTG2 BEND5 SMAD7 ARMC5 RRAGA PIGL TRAPPC6A LUC7L SLC6A17 HMGN2 ADSS1 DHRS13 RASGRP3 CEP112 NRBP2 LDHA GRIN2C IGDCC3 PEX5 NXPH4 FBXL16 HLA-DOA ATOSA PSD2 JMY MYC RUNDC3B PTGES3L LETM1 FAM178B LOXL1 SERPINB2 HOMEZ IL1RAP NAT16 SULT1C2 OR7C1 PRICKLE3 ZNF57 SRSF7 PIGZ LFNG FGFBP2 FAXDC2 BTN2A2 H2AX LHFPL4 SLC2A4 CNTN1 CD22 GPATCH4 ZNF385A LMLN RRS1 AMDHD1 CELF5 PLA2G6 CDCA3 AK4 CENPO COX7B2 NFIL3 CGNL1 LTB4R PYROXD2 ARHGEF26 MYADM CHAC1 DSC3 TDRD7 AMIGO2 PEX39 CRYM CPXM1 KCNIP2 PDE4C INTS15 TSLIG3A BBS2 PLIN2 ZNF572 PRIMA1 FGGY SMYD5 SYT17 ZNF792 ZNF550 FITM2 COQ3 TESK2 BRMS1L MATN2 PUS1 ABCF2 THBS3 ERO1A OPTN MAST1 CRLF3 DCHS2 NREP HES4 JUN QTRT2 MXI1 PPP2R5B S100A3 TDG ZNF76 SEMA4G WSB1 ISOC2 GADD45B ELAC2 LMTK1 MGP MPDU1 GPR155 PNPLA8 RHBDD3 PCYT1A SPEG PA2G4 LCA5 MAPK10 DRC8 ATP8B3 RLBP1 TM4SF19 NOP16 PGK1 BCKDHA MANEAL TENT5C ZNF654 PEX5L GABBR2 HK1 LRCH2 KLC3 ZIC5 MTCP1 KDM4B PAPLN NDRG1 ATP6V1G2 ENO1 HDAC11 APLP1 SLC1A1 PAM DNAJA1 APOLD1 CCL20 DNASE1L1 RBKS TRPM1 BNIP3 FOXN3 CDS1 PIK3IP1 PRRT3 ASPH FSIP1 GCSH DOK3 TIPARP EIF2B3 BEND6 HAP1 TSPAN31 PDE2A CBX7 CES3 TNFRSF25 CEP78 SBK1 TNFAIP3 RAB11FIP4 CXCL2 ZNF202 TUBA1A STAC2 IL7R SCO2 CPNE5 TMEM144 MRM1 UTP20 HEY2 IQCE ZNF593 VANGL2 PNO1 OSBPL10 ARHGAP42 CAMK2B IFT70A CLSPN EXOC6B TAF4B BRI3BP PGPEP1 TP53 UFSP1 ZP1 FBXL13 BKGD GTPBP2 SPACA3 UNKL SPATA12 DUSP23 CRYBG3 ST8SIA4 NAPRT SDF2L1 TDRD3 NKX3-1 ZNF771 CACNB3 DPH2 IER5L TOE1 DGKE NOS1AP CA11 REEP6 DNAJC28 HSPA1B ATF5 INO80C P4HA1 IFI6 ZNF814 USE1 PCYT1B

Column: PCMR-32-792-s005.xlsx-501_24h-Symbol
Caption: 1a and a list of regulated genes for each cell line presented in Table **S1**  Click here for additional data file
Genes (915): LRRK2 CRYAB SPTA1 RNF112 UCN2 EEF1E1 RASD2 KDM5B NPM3 BTBD8 CCNG2 CACNA1D RRP12 COXFA4L2 PPM1N TAF9B HKDC1 KCNH3 PIGZ SLC30A3 TRPM1 CFAP61 GPR85 CELF5 ALDH1L1 TPBGL SEMA3D AMOT BMF NIPSNAP1 H1-2 CYGB PIK3IP1 SPAG4 SLC35F2 LIFR ACSL3 ST6GALNAC4 HAS2 PODN PKLR CUBN AK4 ZSCAN30 LMTK1 FAM162A PLEKHA2 DNAJA4 HSD17B14 OR7C1 LEPROTL1 RAPGEFL1 GAPDHS NPAS2 CALCOCO1 FMO4 TSC22D3 P2RX5 IFI6 CD109 ADAM12 LDB3 DHRS1 MLXIPL SERINC2 OPTN GM2A LFNG GALNT6 TCAF2 GTPBP2 ZNF557 DHRS2 RSPH3 TNS1 LNPK RBM3 CYSRT1 TXNIP MIDEAS ROBO2 TSPAN10 TLE6 PRDM7 VIT PRRT4 VIM UTP20 SEMA7A FAH NMNAT2 TAGLN CALCR VANGL2 CAMKV FRK NAT16 PRKCA TTC3 DDX25 LRRC23 MGP HSD17B6 HMOX1 IFT140 SCGB1D2 ACADVL S100A3 NCDN RLBP1 APOBEC3D C17orf100 BMAL2 TBX2 S100A10 PINK1 TBC1D2 AGAP2 TMEM53 MAPK10 GALR2 HSPA1B HMGCR HLA-B RAB26 NR2F1 EBF1 SCML4 MOCOS HSD11B1L PFKP LGALS3 RWDD2A TBC1D8B DHX37 HSPA12A STARD4 VILL SLC25A1 TPI1 MR1 SPACA9 MVD ISLR2 GABBR2 PCSK9 GALNT3 BCL6B FAM167B TMEM225B APBA3 RIBC1 IFIT3 SAT1 ABCA5 HSPA4L FCGR2B MSTO1 BFSP2 OPN5 TIMM44 WNT10B OSBPL6 QTRT1 METTL1 CNFN GSN TESK2 CFAP96 DEFB126 MPP4 NKD1 SNTA1 IFT81 IFRD2 TMEM126B NOX5 MAGEB6 TNFRSF21 PKHD1 IL11 RASSF2 HUNK HSD17B7 BFSP1 PLEKHG4B PTCRA NEURL4 YPEL3 AZIN2 CHCHD6 CES3 ZNF585A ANKRD37 CDK19 MVK SAMTOR WDR4 SULT1C2 COL13A1 TM4SF19 MATN1 TMEM178B MAP1A SLC5A9 NDRG1 PRELID2 NOL6 CPED1 PDK1 OSBPL10 APBB3 SNCB RABAC1 AHNAK2 RNASE4 ANGPTL6 SEMA4G MUC1 SLC4A3 USP13 HBQ1 C21orf91 BHLHE40 SPRY1 RIDA PCSK2 DSCC1 SPEF2 RAB3C TRIM2 KRT86 NQO1 TMEM145 PBLD SLC8A2 SUN3 CLCN7 P4HA2 EHD2 PTCH1 BMP6 MAP7D2 OGDHL KLK2 RAPGEF4 GAA NMRK2 BNIP3 GALNT7 LRP2BP ERO1A SMIM14 NR5A2 TCEA2 KLHL41 PRX ATP2A3 ZNF541 IFITM10 PTPRB STC1 MAST1 LPAR2 NUDT8 PEX11G HEXA OBSL1 ZNF527 SCD MAF PDE4DIP SLC19A2 LSS TASOR2 MPI ADPRM EGLN1 LRRN3 MIF ENO1 RFX4 EPS8L2 ZNF749 TNIP1 RASGRP3 TKFC TM7SF2 CBFA2T3 AMPD3 SUSD1 PLOD2 ZC2HC1C ANKZF1 WBP2 AAMDC GAD1 GMFG DCAF4L1 MATN2 PDE8B DACT3 GPAT3 BOP1 RNF24 CATSPERE ORAI3 TMEM37 RIPOR2 TUBA1A NKAIN1 WDR54 RGS12 ISOC2 PLBD2 WSB1 MLLT11 LYRM9 SIRT4 DOK3 SLC25A19 BCDIN3D CPT1A NEK8 NFKB2 APOD HTR2C BTN2A2 LIMK1 APLN ODAD4 ALDOC MAL MMP24OS C2orf72 PBXIP1 AARD SPSB3 MAT1A PEX11A ZNF76 IGDCC3 PLCL1 CLDN14 RAB9B XYLT1 TAF4B CCT6B AEN PLCD1 CHN1 C14orf132 RBM4 BBOF1 MTHFR TMEM74B SLAMF7 RAP1GAP2 PRDM16 LPAR3 ASPH DEPDC7 LAMC3 NAGLU SHROOM3 PLAAT1 SLC25A48 PKM PPP1R9A MST1 HAGH FBXL16 DDIT4 B3GALT4 MXI1 TDRD7 HBE1 HERC3 CFAP418 PRSS53 FGF14 TMEM176B COL9A1 SLC25A42 NARF PDK3 LRRN4CL LCTL SP140 H2BC5 CUTC HAUS7 ICA1 MS4A15 CYP19A1 SLC5A6 ARHGAP9 PAQR9 LRAT EHD3 ARHGAP4 KIF25 ABTB1 COL7A1 P4HA1 FAM149A ISL1 MON1A GXYLT2 HDAC5 PLEKHG5 GOLGA8A BEND6 NRXN2 ATP23 GEMIN5 DNAJB4 OLFML2B ZNF773 ZNF132 SLC1A3 C8orf58 TP53INP2 PCYOX1L PGAM1 NRG3 MAPRE3 PRICKLE3 BEND5 SYT14 PGK1 CEACAM1 PTPRU SEMA6B HGH1 TXNRD3 HSPA8 IQSEC2 LDLR NT5M PLEKHB1 SERPINB9 MRO JUN ING4 SLC25A45 SAMD9 RAB27A NPAS1 POPDC1 WNT4 CPAMD8 HEXIM1 ANKDD1A SIPA1L1 PDE7B EGR1 TMEM86A PPFIA3 E2F7 YPEL1 JUND PLK5 FAXDC2 RAB5B NRN1 TNFRSF25 HEY2 IL21R HOXD1 SREBF2 ZNF841 PNLIPRP3 PDZD7 NR4A1 RTN2 MSS51 OR7A5 TMCC3 MOGAT1 TMEM45A CCDC110 NHLRC4 PSMD3 ARAP2 NCCRP1 SLC16A4 MAFF INSIG1 CAD JOSD2 QPRT EEF2KMT PTPRR FLRT3 CHRDL2 CCL13 SIGLEC15 HOXB8 RASGRP2 ESPN PPFIA4 SPATS1 TSEN2 IKZF2 WDR62 CBX7 NXPH4 COL9A2 ALDH3B1 ZNF10 PPP1R3E CNDP1 CTPS1 UNKL SLAMF9 SFXN3 DPYSL4 DNAH7 PRELP CPNE5 KLHL24 CA5B TSHZ2 PERM1 MICAL2 ASIC1 NREP RAB3A ARLN APLP1 TSPYL2 NAAA GDPD5 PCYT1B DIPK1B GSTZ1 LMNTD2 TULP3 ACSF2 PRCD MRPL1 LYPD1 NPR2 LCOR TENT5C HMGCL FRAT1 KLC3 TMEM121B DIPK2A MAP3K15 CEP78 HMGCS1 NPTX1 FGFBP2 RAB17 PAQR6 PPRC1 DDHD2 CXCL3 CDH10 PSMB9 CREBRF C16orf86 CMTM5 CRYL1 ST6GALNAC2 RABEPK P2RX7 MLPH NUDT18 CRTAC1 SLC15A4 BBC3 TEX15 SNAP25 CRYM DRC9 SLC25A36 ZNF114 DHCR7 RORB ZFP36 KDM3A ZMYND12 FCRLA MYH14 TMEM8B NRBP2 PNRC1 CGNL1 EFNA3 DNM3 MICB TRIM16 CAMK2B GSTO2 ZNF160 CLDN20 ZNF93 C1RL ZNF395 HK1 RDH13 HOXA13 PEX39 IRF9 USE1 CHAC2 ANKRD33B HPCAL4 TEX19 ZER1 FBXO2 BBS1 ADPRHL1 RUNDC3B MEIS3 HLA-C GPR146 BAG2 ITPR1 STON1 SLC28A3 CLK1 BBLN DNASE1L1 KIF17 ZNF57 KIF26B LOXL1 YPEL4 ZDBF2 S100A4 DYNLT4 NDUFAF4 NDRG4 MYO1D BAZ1A SPATA20 BNIP3L SCN3A TRIM63 TP53 VPS9D1 LIMS2 C16orf89 SLC2A6 PAM KIF1A ME2 CHAC1 B3GNT7 DGKG TCP11L2 MSMO1 ZNF350 IDI1 FAM228B IL24 PAK3 PLD2 FFAR2 PDE2A ZP1 MNX1 OPRL1 HOGA1 TFEB PYGB C2orf42 CCN5 TAP2 PTP4A3 CRB1 GBE1 SERPINB6 NATD1 GGACT NEK7 LDHA KDM4B BICDL2 GNB3 FAM167A PTK2B TSNARE1 DDX41 S100A2 H2BC21 FLNB KRTAP19-1 ATP6V1G2 INHBE ENO2 FSTL4 MANEA OSGIN1 CFAP43 CYP27A1 SCNM1 CDH19 INSIG2 ZC3H12A ZSWIM4 AK5 KIF3C EGR2 IGFN1 DIPK1C BCKDHA MYO1F HK2 SPESP1 FAM180B SHC2 MCAM HILPDA SYNPO2 ZNF575 KIAA1328 C2orf81 ERFE UBALD1 CPE RRS1 POLR1A WNT6 BAIAP3 VASN NFKBIZ ZNF501 PLXNA3 YPEL5 CABP7 ACSS2 SLC2A3 FOXC1 SLC44A2 VEGFA NLRX1 SLC12A1 SCX ERVFRD-1 PIK3R3 MEI1 NUDT14 ZC3H6 B4GALNT4 TMC8 MAFB ASIP AKR7L ADSS1 DAAM1 UPP1 FITM2 PGGHG ELF1 BIRC7 STON2 ADM ZNF25 TSPAN1 TIAM2 CTSO GAS2L1 DLX4 EPHB3 CHGA TRAPPC6A ZNF385C SSBP2 ASB11 NHSL3 GPC5 TMCO6 CPA4 ZFR2 SNPH USP44 SEC61G REEP6 VKORC1 ZNF624 CELF6 ATP5MGL ZNF677 INF2 LGI3 DGKE ACBD4 TRIB2 SREBF1 AOC2 DGLUCY GCLM NSG1 CD22 SCNN1D PYROXD2 APOLD1 RASD1 SARAF PIANP RXRG EVI5L ANG SMIM24 GLUL MORC1 RGS1 UBA7 ARHGAP24 FNDC10 ID1 TDRD3 PNMA6A COL11A2 RPRML PPP1R13L CROT PFKFB3 KCTD11 SLCO1C1 KLC4 HS3ST2 KRT81 RNPEPL1 OLIG1 NUPR1 FHL2 CEP112 LRRC39 INHA UPK1A SLC5A10 HFE PFKL PITPNM1 KLF10 MYEOV MYO1E JAG2 RNF19A ARRDC4 ZNF606 EPOR NOTCH3 NAPRT IGFBP5 PFKFB4 VLDLR GPRIN3 SPOCK2 MUC20 ZSWIM5 TP53INP1 HBP1 CA9 USP51 RIMKLA SYTL2 FKBP8 KCNIP2 IFT70A IL10 CYB5D2 POLD4 ID3 GNG11 CLSTN3 EIF2B3 ST3GAL1 SLC16A9 GPATCH4 ZBTB46 CLSPN INAFM2 PCCA MRM1 ART3 CSRNP3 CD36 KLHL6 RBM24 MUC19 NRAP KCNJ13 CARMIL3 DEPTOR ADAMTS18 PDE4C SLC2A1 FOSB RNF122 TRPT1 ATP6V1E2 MAP2K1 CCND1 UBAP1L DMKN TEC MXD4 CTSF APOBEC3F IGSF9 HBA1 TMEM59 FKBP9 CTSS BATF3 SNX25 RGS2

Column: PCMR-32-792-s005.xlsx-501_48h-Symbol
Caption: 1a and a list of regulated genes for each cell line presented in Table **S1**  Click here for additional data file
Genes (1349): CCNG2 STON1 GOLGA8A DDR1 ROBO2 KITLG BIRC7 FOSL2 PSAP PAQR9 ZFHX2 LOXL1 POU3F1 SIK1 TIMM23B HAUS7 CALCR MCIDAS MUC20 CA11 FRY PKD1L1 SSBP2 PCSK9 MAF PNMA2 PLEKHB1 PIANP RLBP1 GAD1 SCARA5 CCDC163 NRN1 MPI SP140 PLOD2 SNTA1 POLR1A DCAF4L1 F11R RASGRP2 PLEKHG5 PLA2G6 FCGR2A DGKI GLI1 AEN ZNF385A NECTIN3 JPH4 RALGAPA1 SDHAF4 TRAPPC6A BBS1 ZFYVE1 ENG NXPH4 ZC3H6 PTK2B AKNA PINK1 PLCL1 HGH1 BRME1 RRM2 ENPP2 FBXL20 TP53 SPEG HLF SLC30A1 TEC LNPEP BRMS1L PLCD1 SERGEF VASN APLN PCYOX1L TBX2 NCS1 FGGY ZNF57 CFAP43 KRTAP19-1 CRYM CCDC28A UBA7 ZMYND12 LCTL EEF1E1 TNFRSF25 SPACA3 ARHGEF10L LOC728743 PADI3 SPR PRKCA SPTA1 IFT70A TMEM178B FLNB CFAP263 ENO2 MLPH ABLIM3 FRAT1 PRSS33 B9D2 MIIP RDH8 HILPDA SNPH TTC3 LNPK ADAMTS18 CENPI EHD3 AMIGO2 PTPRM NRL TLE6 MUC1 GPAT3 AHNAK2 TM4SF19 G2E3 SLC2A3 TUBG2 CHRDL2 MPP4 FDX2 SERINC2 KCNN3 SLC16A9 AMOT RBM24 CORO2A LEPROTL1 FBXO2 METTL1 CACNA1D ASIP DGLUCY EVL FAM169A ATG10 NKX2-3 DSC3 OR7C1 CTXND1 ERO1A IGSF9 PRX IGDCC4 SOCS2 KDM4B ELMO3 FKBP9 CXCL3 TRPM3 HSPD1 NPAS2 ZNF395 PCOLCE NUDT8 PBDC1 PCSK2 HTR2C EGLN1 H1-2 CCNQ POLR1G TPPP3 ABCA5 ZNF202 RORB TCEA2 THEMIS2 SERPINA1 PAM TMLHE CACNA1H SIGLEC15 MOGAT1 TMEM8B MFGE8 FUT3 PPP1R13L CCT6A GAB2 C22orf23 HES7 EIF2B3 GRWD1 LRRC55 USP44 MYEOV IL21R NDRG4 OSCP1 KCNE5 ZNF350 CELF5 MYH3 P4HA2 ZNF749 ZC3H12A PHLPP2 SAT1 BEND5 TRIB2 TMEM266 APBB3 LTBP1 B3GNT7 DENND2D ACSL5 C20orf96 LCP1 BTBD8 CRTC1 SYT14 PLA1A PPARGC1A TIAM2 RNF24 SLC1A3 DACT1 ZNF771 KLC4 ASIC1 HSPH1 CRELD2 BCDIN3D MYLK4 NRAP FAM234B C2orf81 VIM CCL2 LRRN4CL EMP1 TMEM74B BRI3BP SACS CREBRF CYGB KDM7A ATP6V1E2 GPR146 GPR158 ANAPC7 ADGRL3 FDXACB1 TP53INP2 PSMD3 PLBD2 COL9A1 TESK2 CPT1A CABP7 MCAM MRPL1 FCSK GSTZ1 HLA-C PPARGC1B PAIP2B ZC4H2 CTBS SCML4 PGPEP1 AKR7L COQ3 KLK2 MPDU1 SMYD5 AZIN2 PDE4DIP NOTUM CTIF NCOA5 TDRD7 SEZ6L2 ABTB1 FAM217B TMEM128 PPM1M GLIS2 SHF RTN2 RIGI SLC2A4 PTGES3L UBE2L6 RIMKLA LPXN SLC35G1 ZP1 LPAR2 CHAC2 RFX2 MICAL2 ACBD4 JUND CAPG TCP11L2 PAQR6 NQO1 PGGHG BCKDHA COLQ IGFBP5 ODAD4 RPP40 CTU2 RNASE1 PEX11B NCCRP1 RTL9 ZNF784 KIFC2 LMLN MGP TXNDC16 ATP1B2 AATF PPM1J HDAC5 FNDC10 CCDC136 PLEKHH2 PRDM16 RAB3B IFITM10 ABCF2 ANKZF1 CEACAM1 SLC25A42 PAK3 HLA-DMB CPAMD8 SRFBP1 PDE4C PTPRU SLC2A12 RPS6KA2 FBXO15 PTCRA CFAP61 SCNN1D FBXL7 MYOM1 COXFA4L2 HFE ABCC1 NFKB2 PFKL EGR2 PBLD RNF112 BTG2 ISOC2 PRELP BOP1 PRICKLE2 CHAC1 RASSF5 PKLR DIPK1C SYTL3 CPNE5 ATF5 NRG3 BCL6 PLCXD1 BTN2A2 PPID GLB1L GM2A RFX3 BOC SLC28A3 NUPR1 PTCH1 RNF19A SFXN3 PSD2 ALDH1A2 RIMS3 MATN2 SFXN5 CHCHD6 MYH14 FBXL16 CENPM SPAG4 HYOU1 SPATA7 PEX11A TXNRD1 MAP1A TTC27 HERC3 TFEB CNFN MR1 WDR4 MTHFD2L PCCA FOXP2 PHACTR1 NRXN2 TSPAN7 PPP4R3A SMG9 PRKCZ TSPAN19 GSN RCC1 TKFC ITGA3 NT5M PTGES CDAN1 TSPAN1 RXRG MS4A15 HOGA1 URB2 RDH13 HLA-A HIBADH P4HA1 SULT4A1 UBTF ZNF836 BFSP1 DDX39A FHIT OBSL1 TLCD2 CCDC146 LAMC3 MIDEAS PIGZ DNASE1L1 ACSF2 KDM8 PERM1 TMEM79 NOTCH1 CTSF CEP112 LRAT SLC46A1 TAF9B CAMK2B SLAMF9 FFAR2 RAB17 ID1 GPC3 LRP2BP YARS2 CHST6 SFPQ TXNIP NCAM1 ART3 MMP8 FAM162A CLEC11A S100A4 BST2 KCTD11 GINS3 IKZF2 HBA1 EFNA3 C1QTNF1 FGFBP2 DDHD2 FUBP1 DYNLT4 MYO1F SBK1 SLC30A3 YPEL3 IGSF8 JUN APLP1 CPED1 STARD4 CTSV S100A10 TEX14 ENO1 HOXC10 SLC35E4 PIGW PODN GABRG2 DLX1 FEZ1 TFPI TBC1D8B ZNF606 SLC2A1 GGACT NPFF MAFF KIF1A CHST1 DOK3 CD68 PIK3R3 SLC25A15 SLC38A8 DMKN DKK1 HSPA8 HAS2 PTGDS SERPINB9 MRO CTPS1 JAG2 SAFB2 PPP2R5B ZNF419 METTL25 ANXA2R SERPINB8 CARMIL3 MRPL50 PYROXD2 IGBP1 NEFL POLD4 BID RECK QTRT1 MAML3 FBXO36 HPCAL4 ZNF816 IL11RA PM20D2 TMEM86A HSPA1B OSBPL10 GBE1 ZIC5 BNIP3 ANKRD34A MAP2 CNOT12 RABEP2 ID2 MCM9 NAALAD2 STC1 ORAI3 SLC38A6 ASPA SERPINB6 C16orf89 DNAJC28 SLC17A5 DHX37 SREBF2 FXYD6 PNCK DNASE1 SAMTOR RTEL1 FAM131A HK2 FAM228B MUC19 RGS10 STAG1 TGFB2 BMPR1A AHCYL2 SERPINB2 WNT4 ARSA GAS2L1 FAM178B RNF122 DTNA KIF25 SHC2 PEX11G MAFB PPRC1 LCE1A ZNF358 TRPM4 TMCC3 TMEM143 DPYSL4 SLC25A19 PTPRF EHD2 LENG1 ADCY5 FCGR2B LIN52 GNB3 FOXN3 JUP LYSMD4 RASD1 FHL2 NDRG1 LARP6 EFHC1 SANBR KCNJ4 CNDP1 TSPAN8 EPS8L2 PDE7B GLUL MAPK3 KCNIP4 OLFML2A TMEM176B APOLD1 PITHD1 PGK1 MATN4 FIGN PSMC6 DIMT1 PLAGL2 ALDH2 ARSG PLAC8L1 OAS1 MAPRE3 B4GALNT4 HLA-DOA LMNTD2 FAH SLC5A12 EIF5 ST6GALNAC1 OPTN ARHGAP9 LUC7L CD96 COQ8A ST6GALNAC2 AGAP2 UPK1A TM7SF2 TCN1 CCDC80 ZSWIM4 NCAM2 LPAR3 ASPH PTPRR NHLRC4 TMPRSS2 TASOR2 LRRC75A RUNDC3B DACT3 UBALD2 CBX7 OSGIN1 PTP4A3 CPA4 BEND6 LIN28B ASPNAT PEX39 CRLF3 PNMA3 RASGRP3 RTN4R SPATS1 NREP INAFM2 KDM3A JMY CRAT TPI1 GRIN2C VPREB3 CAB39L CA5B MAPT SMAD6 SLC19A2 GALNT12 DMC1 NR0B1 ESPN ARMH4 CRYAB ITM2C COL15A1 SEC31B CBFA2T3 BBC3 ATP7A ARHGAP4 LRRC39 OCEL1 S100A2 ADPRHL1 ST3GAL1 PRCD NOP53 BFSP2 RIDA DPH2 TSEN2 PPFIA4 KLHL6 EEF2KMT CCT6B TYW3 TOM1L2 USP20 ATG16L2 CES3 DHRS1 NOTCH3 STON2 LRRN3 SLC67A2 UCN2 SLC5A10 ZNF76 ADAM12 SYT5 NR2F1 KYNU SCG5 LYRM9 PALM RIPK4 ZNF792 SLC15A4 KIF17 TRO CRB1 CCN5 TOE1 NDUFAF4 OSBPL3 BAG2 DSCC1 RGS9BP SARAF KAZALD1 DDX25 IER3 ZSWIM5 MLXIPL RABAC1 S100A3 SLC35E2B B3GALT4 PTPRH CXCL1 PABIR3 ARMC6 OR7A5 ING5 ANKDD1A KCNJ10 HKDC1 MICB PAPPA PFKP AIFM2 LRRC45 PRDM7 DOHH PDE6B ZNF467 POU3F3 VAMP8 KRABD3 KRT17 PRELID2 CACHD1 ARHGEF17 C1RL CLDN20 ITPR3 SEMA6B SERTAD1 SPATA20 PRIMA1 BEND3 KDM5B BNIP3L ZNF160 VLDLR ZNF713 SLC1A4 ANKS1B GLRX2 DDX3X MMP11 ARHGAP24 APOD GPR153 C14orf132 PLEKHA2 TMEM38A FNDC4 SMIM14 CLSTN3 JAK3 SLC16A4 CHGB PNLIPRP3 DGKE ABCA2 ZNF25 ZNF554 PARD3B HOXA11 FGF14 CLMN BMP4 EFNB3 WDR54 KMT2D WDR45 CD22 GSTA1 H2BC21 EPHB3 DNAJA1 TMEM53 LDHA LDB3 DNAL4 NEURL1 PYGB KCNH3 ARRDC4 SYNPO2 H2BC5 NMNAT2 CUL7 HOXB8 CFAP418 CACNA2D2 YPEL1 HSD11B1L ISLR2 IL24 BICDL2 RIBC1 RNASE4 DIPK1B SDC3 LRRC27 ADRA1B INHA PFKFB3 SLC8A2 CLK1 OCA2 PRSS53 IFRD2 GABBR2 COL27A1 RIPOR2 LMTK1 SEL1L3 VCP KIF3C TRMT61A TMEM121B EFEMP2 CUBN RBKS GPATCH4 SHFL NEFM CA9 EVI5L PTGDR2 RRP9 KRTAP7-1 RABEPK SAMD1 E2F5 CES5A KCNE2 NRBP2 PDK1 IFT81 S100A1 SMIM1 CCDC86 ZNF846 CRYL1 SDF2L1 AMPD3 NICN1 ABCB8 NOL6 KEAP1 MAL APOBEC3F MYO1D KIF21B LRRC23 CRTAC1 ABCA4 ZSCAN30 SPACA9 NPAS3 VANGL2 DNASE2 TSC22D3 ADSS1 FAM167A FBXL13 AFG2B FBLN1 GCM1 HESX1 EGF HAUS3 NUDT18 PDE2A SERPINF1 MNX1 MST1 BRPF3 ATAD3B SIPA1L1 PFKFB4 LGI3 PNPLA7 DEFB126 CHORDC1 FSTL4 YPEL4 IQSEC2 METTL27 INSIG2 ATP8B3 ATXN7L2 SGSH SHC3 BHLHE40 AMIGO3 SEMA4G HDAC11 DNAJB4 CDKN2D PUS10 MXI1 BCLAF1 ARLN INHBE SHROOM3 ICA1 TRIM2 HYKK SLC5A6 P2RX7 KCNJ13 AMOTL2 TSPYL2 STAMBPL1 ADAMTS13 KDM4C LRRK2 AIMP2 NIPSNAP1 PSMD12 GALNT6 PNRC1 NOL11 APH1B PIK3IP1 HOXA13 ARHGDIB SPRY1 HSP90AA1 MMP24OS CAMK1G HLA-B KLF10 THSD1 ANKRD37 CD274 SCGB1D2 RRP12 NOP2 TUBA1A HYAL2 EVA1C HLA-F SLC25A45 ERFE PRICKLE3 TMEM45A MXRA7 HBE1 MRTO4 CDK12 TIPIN SMURF2 GNG11 THAP9 RGS12 ZNF572 PLXNA3 TBC1D2 COL13A1 CDK18 PLAAT1 CORO6 ASB11 CMTM5 SAMD4A TMEM132A PKHD1 GPR176 DUSP10 SLC17A7 MEI1 CBLN3 LRRC3 C2 SRSF6 GPR3 GPR155 CD109 NEK7 TRAM1L1 KLHL30 PLXNB3 MRM1 OPRL1 SYT17 RSPH3 EEF1A2 BATF3 LYPD1 PGAM1 KCNIP2 RAB3A IFITM1 C16orf86 PTS RNF170 C1orf226 ZNF541 C1orf53 TMEM59 HSD17B6 EDARADD PCK2 IGDCC3 NAPRT INO80C PBXIP1 IL10 VSTM2L GDPD3 AGRN FAM184A BCAT1 AK9 ASGR1 GPC5 AK4 ARHGAP22 FGF18 SNCB LEMD1 BCAT2 ZNF580 LUM CDC25A STON1-GTF2A1L RPS19BP1 TNS1 TAF6L TRMT1 VWA5A RMI2 LRRC59 TMT1B EBF4 SLC66A3 MANEA AQP4 OMG HBP1 TLE2 GAA ASNS VPS37D KCNAB1 XYLT1 TTC8 PDK3 CGNL1 PUS1 VKORC1 DNAJB5 YPEL2 TSNARE1 PTPRB FCRLA LAMB3 DNHD1 NCKIPSD TRIM63 SLC12A7 DEPTOR SH3PXD2B ING4 ADM5 ITGAX BBLN AOC2 SYN3 GRN AAMDC MATN1 VEGFA ASS1 TOMM40 VIT NOX4 MEIS3 ZNF814 TAGLN NPTX1 PRSS56 ITGB1BP2 ISG20 TMEM88 UTP20 MSX2 CFAP20DC TP53INP1 SULT1C2 ACSS2 SLIT1 ATXN1 SWT1 LFNG FLT3LG SLC25A23 MGAT3 ATP9B ANG IQCK MLLT3 ID3 DAAM1 NAT16 PAQR8 TMC8 PPP4R4 CYSRT1 SERPINE1 OLFM1 SLC12A1 ARFGEF3 ANKRD52 FLRT3 PDZD7 SRSF3 AMT EVC SLC25A36 ERBB2 ASB4 WNT6 CDK19 RAB11FIP5 RAB15 LIMS2 GTF2I LANCL2 MAP7D2 ANTXR2 RRS1 RFX4 MAGEL2 GTPBP2 ZNF575 RAB26 MGST3 INSIG1 ALYREF LIG4 REEP6 AGAP4 CLYBL SLC5A9 CLSPN HAGH TENT5C NSG1 MAPK10 C1QL4 BBOF1 PPM1N NMRK2 IFI6 FAM167B KLHL24 KCNN1 EPHB2 DNM1 GNRH1 NAT8 TM4SF18 CCDC102A PKIA TET1 IFT140 CELSR3 RIMS2 ZDBF2 SMIM24 CILP2 TMEM240 YPEL5 TTLL1 PREX1 CTSS COL19A1 PKM GAGE1 ITGA6 TULP3 ST6GAL1 TIMCC DENND3 DDIT4 BEAN1 BLACAT1 THBS3 LDOC1 COL7A1 ITGA11 CLDN14 OLFML2B LPIN3 GSTA3 NHSL3 AADAT MAST1 DOLPP1 PCNX2 BPHL RAB20 CDKL3 SPSB3 CHGA MON1A P2RX5 RASD2 SLC35D1 SEMA7A C17orf100 ERCC6L MYO1E SIRT4 ZCCHC18 SCD ABHD14B SLC16A6 EGLN3 GARNL3 HK1 FN1 L3MBTL3 KLC3 SLC44A2 PCSK4 TP53TG3D DCTPP1 ALDOC RGS1 PPFIA3 PTGR2 NOX5 LMO2 BAZ1A HSD17B7 PPP1R3E DNAH6 RAB5B GCLM WHRN GRTP1 PHF21A FAM180B ZNF256 C2orf72 NOL8 HMGCL FAXDC2 HTRA1 EPOR BMF UBAP1L CMTR2 CABP1 UNKL STXBP1 OLIG1 ZNF490 KCNMB4 TCAF2 KPNA5 DHRS2 TDRD3 ADM CALCOCO1 HSPA12A ADPRM NR5A2 IGFN1 DLX4 LGALS3 ADCY2 MAGEB6 OAZ3 TMEM59L ELFN2 MUC7

Column: PCMR-32-792-s005.xlsx-IGR37_12h-Symbol
Caption: 1a and a list of regulated genes for each cell line presented in Table **S1**  Click here for additional data file
Genes (220): MICB LDHA SMC1B RGS1 LGI3 NDRG1 LRRC27 NKD1 TXNIP DEFB126 MUC1 TNS1 SCAI PDK1 SLITRK5 WDR83 SIGLEC15 GGACT PRELP ATP10B PGAM1 COL19A1 ZNF778 YPEL1 TNFAIP6 FMO4 PRDM5 ANKZF1 APOLD1 EGLN1 CTHRC1 ANKRD37 BMP2 TMT1B PPFIA4 HES2 ARHGAP26 KDM7A SULF2 ADCY5 ENO2 NOL3 GKAP1 RORA INSIG2 COL11A2 CHAC1 CYP27B1 TCAF2 RBM3 ZNF568 CGNL1 FOXP4 SHC3 MYT1 YPEL4 TCERG1L TNFSF13B CCDC184 LANCL3 FAM227A XAB2 SLC44A3 RNF208 TMEM74 IQANK1 PNLIPRP3 HOXB3 TNIP1 CDH19 NINJ2 ZNF367 NRN1 NDRG4 SRSF12 BEND5 LRRN4CL NBPF8 SLC2A1 SCARA5 FLRT3 KCNJ13 NUPR1 CCNG2 TNFRSF21 NALF1 ZNF565 BSN NMRK2 NARF HK2 GPR146 ARRDC4 LMCD1 AMIGO3 IGFBP3 ZSWIM5 PSD2 NKX2-1 TUBD1 HAS2 GBP1 HACD4 SKIDA1 AK4 STC1 PDGFC TMC7 ADM SGMS2 PFKFB4 MT1E ZNF160 ADRB2 SLAMF9 DDIT4 ARLN STAG3 S1PR5 ANGPTL4 SARDH TRABD2A ESPN C1orf54 ELOVL7 DHH SLC41A2 C16orf89 PARN SSC4D LRRC37A3 TBXAS1 RNF122 ASIP FAM162A DHRS13 CDH15 ATP6V0D2 BNIP3 KBTBD8 TBX15 HBQ1 LOXL2 ALDH1L2 SELPLG TC2N BNIP3L APBB3 TAF13 MTX1 P4HA1 CYSRT1 PLS1 VEGFA TMEM151B CASQ2 VCPKMT DMD ROM1 CALHM6 FAM180B NR1D1 KDM3A LRRC45 PNRC1 WSB1 DYNLT4 C1QTNF6 SYBU AMPD3 NOX5 UPK1A EPS8L2 TAF6L ELOVL4 UCN2 SOWAHD LRRC4 BMF GBE1 SLC2A3 FOSB ENTHD1 KDM4B MICU3 CCL28 IL20RB NCEH1 SULT4A1 SLC16A3 ZNF613 TMEM45A HOXD11 DCAF15 NR0B1 CCDC106 F8A1 CHAC2 RIMKLA FNDC10 SLF1 RAD54L BBC3 GDPD1 NCDN FBXO43 SDK1 GPR85 DTX3 PFKFB3 DOK3 XKR6 INHA GLIS3 GALC DIPK1C BHLHE40 STXBP1 CLDN1 RAB20
